Paper: PMC7448521
Source: Rummagene, which extracts columns of genes from supplementary tables. Genes are given as human symbols even where the study used another organism, and not in the table's order.

Column: 13059_2020_Article_2121.nxml--Gene
Caption: genes significantly associated with AD for each test at 5% false discovery rate (Table **3**)  Genes significantly associated with AD in at least one test on the ADSPBCAMCBLCCBX3SORL1TREM2
Genes (5): TREM2 CBLC CBX3 BCAM SORL1
